Paper: PMC7507032
Source: Rummagene, which extracts columns of genes from supplementary tables. Genes are given as human symbols even where the study used another organism, and not in the table's order.

Column: ADVS-7-2000593-s002.xlsx-Table_S1-Unnamed_2
Caption: Supporting Table 1  Click here for additional data file
Genes (147): ABCA6 ADAMDEC1 ADAMTS8 ADH4 AFTPH ALDH16A1 ANKRD17 ANPEP APBB1IP APOL1 APPL2 ARHGAP9 ATP13A2 BCL2L1 BRCA1 BRCA2 BTBD3 BTK CCNT2 CDAN1 CDK19 CES2 CHCHD7 CHD4 CHD9 CNN2 DAP3 DCUN1D3 DDX60 DENND1B DHX33 DHX37 DIAPH3 DKC1 DLG3 DMAC2 DR1 DYRK4 E2F5 EBPL EEA1 EED ELP4 EMCN EPB41L4B ESPL1 EVA1A EXO1 FAIM FILIP1 FZD7 GBP2 GCSH GEMIN6 GPC4 GPR146 GRHL3 GRIK3 HACD3 HASPIN HEATR5B HYOU1 IDS IKZF3 ITGB3 ITPKB KDM4C KLHL15 KYNU LARP4B LCOR LRCH4 MAML3 MANBA MANF MAPK9 MARCKS MAVS MEOX2 MET MLST8 MSN MTF1 MTF2 MXRA8 NDC1 NDNF NFYA NFYB NOAZFP NPHP1 NPHP3 NR5A2 NUP43 OMA1 P2RY10 PANK3 PARVG PELP1 PEX3 PKN2 PLA2G5 PLCD4 PLCH1 POP5 PPID PRKAA2 PRKAR1A PRKDC PTPMT1 RARRES2 RECQL4 RIDA RIMKLB RIOK2 RNF11 RPP38 RRP36 SKA3 SKIC2 SLC25A42 SMARCB1 SMPD1 SORL1 SPG11 SRBD1 SREK1IP1 SYNE4 TAF9B TBCA TBCK TEX10 TINAG TM4SF1 TMTC3 TPSB2 TRPM6 TYRO3 ULK2 VAV3 VPS13C VRK3 WASHC5 WASL WDR75 ZNF493 ZNF528
